Source: Rummagene, which extracts columns of genes from supplementary tables. Genes are given as human symbols even where the study used another organism, and not in the table's order.

Genes (29): ACTB ACTL6A ACTL6B ARID1A ARID1B ARID2 BCL11A BCL11B BCL7A BCL7B BCL7C BRD7 BRD9 DPF1 DPF2 DPF3 PBRM1 PHF10 SMARCA2 SMARCA4 SMARCB1 SMARCC1 SMARCC2 SMARCD1 SMARCD2 SMARCD3 SMARCE1 SS18 SS18L1
Column: v1.xml-Table_1-Gene; v1.xml-Table_2-Gene

Genes (25): ACTL6A ACTL6B ARID1B ARID2 BCL11A BCL11B BCL7A BCL7B BCL7C BRD7 BRD9 DPF2 DPF3 PBRM1 PHF10 SMARCA2 SMARCA4 SMARCC1 SMARCC2 SMARCD1 SMARCD2 SMARCD3 SMARCE1 SS18 SS18L1
Column: v1.xml-Table_1-Protein; v1.xml-Table_2-Protein

Paper: PMC5711565
